Source: Rummagene, which extracts columns of genes from supplementary tables. Genes are given as human symbols even where the study used another organism, and not in the table's order.

Genes (17): EGFR, GFAP, IDH1, IDH2, IL10, IL12A, IL12B, IL13, IL2, IL4, IL6, NANOG, PROM1, SOX2, TNF, VEGFA, VEGFB
Column: 12868_2025_Article_973.nxml-Table_1-Gene

Genes (16): CD14, CD68, CYC1, FBXW7, FOXP3, GAPDH, HPRT1, NLRP3, PCNA, PTPRC, S100A8, S100A9, SDHA, TBP, UBC, YWHAZ
Column: 12868_2025_Article_973.nxml-Table_1-Gene_1

Genes (27): ARG1, CD14, CD68, EGFR, FOXP3, GFAP, IDH1, IDH2, IL10, IL12A, IL12B, IL13, IL2, IL4, IL6, MMP9, NANOG, NLRP3, PCNA, PROM1, PTPRC, S100A8, S100A9, SOX2, TNF, VEGFA, VEGFB
Column: 12868_2025_Article_973.nxml-Table_3-Gene_vs_P2X7R

Paper: PMC12486668
